Paper: PMC6034440
Gene lists read by software from the paper's tables and supplementary files (Rummagene). Names were converted to human gene symbols, whatever the organism studied; row order is not kept.

Column: main.nxml--Gene_Name
Caption: 2 (MSX2), cadherin-associated protein B1 (CTNNB1), WNT3a, WNT5b, bone morphogenetic protein-2 (BMP-2), and BMP-4 (**Table 1**)  Osteogenic-Related Genes Differentially Regulated in HAVICs Treated With Lp(a) in Osteogenic MediumDay 2BGLAPSP7WNT3aRUNX2BMP2MYOCDCTNNB1COL1A1WNT5bOSF2MSX2BMP4KLF4SOX9MGPαSMAOPNLOX1
Genes (14): BMP2 CTNNB1 SOX9 BGLAP KLF4 SP7 SPP1 MSX2 OLR1 RUNX2 BMP4 COL1A1 MGP MYOCD
